Paper: PMC7598910
Source: Rummagene, which extracts columns of genes from supplementary tables. Genes are given as human symbols even where the study used another organism, and not in the table's order.

Column: ENEURO.0534-19.2020.nxml--Participant
Caption: of early pattern vision were included in the DC group (for complete description, see **Table 2**)  Clinical information of the DC groupDC1§DC2DC3DC4DC5DC6DC7§DC8DC9DC10DC11DC12§
Genes (8): AWAT2, DGAT2L6, ENY2, FBXO8, HMCES, NSL1, OSTC, SDHAF3
